Paper: PMC11663784
Source: Rummagene, which extracts columns of genes from supplementary tables. Genes are given as human symbols even where the study used another organism, and not in the table's order.

Column: mmc1.docx-1-Gene_Symbol
Genes (28): ADH5, GLG1, KLK14, ATF7, TCEAL4, PHF20L1, RND1, NACC1, CHLSN, ALOX5AP, HNRNPA0, ZNF585B, CITED2, MTG1, TUBA8, CYBA, MAST4, PPCDC, SURF2, PXT1, EXOC1, MAGED2, IL12RB1, SPR, RSL24D1, MICU2, RNASE4, TMEM176A
